Source: Rummagene, which extracts columns of genes from supplementary tables. Genes are given as human symbols even where the study used another organism, and not in the table's order.

Genes (8): EID3, FCGR1A, HCAR2, INSIG1, LDLR, LRP8, MMP9, YPEL3
Column: ijms-21-04505.nxml--Proteins
Caption: A Ramachandran plot analysis (Figure 6 and **Table 4**)  Ramachandran plot analysisLRP8LDLRFCGR1HCAR2MMP9EID3INSIG1YPEL3

Paper: PMC7352442
